Gene lists read by software from the paper's tables and supplementary files (Rummagene). Names were converted to human gene symbols, whatever the organism studied; row order is not kept.

Genes (25): APP, ATF3, CTR9, DKK1, DPP4, DUSP1, EIF2AK2, FOS, FOSB, HIF1A, HLA-A, HLA-B, IL1B, IRF9, ISG15, JUN, LGALS3BP, MEF2D, NFKBIZ, PRKD1, SP3, STAT1, STAT2, TNFSF13B, USP18
Column: 13287_2019_1164_MOESM3_ESM.xls-table1-Unnamed_1
Caption: Using IPA software, we first identified potential upstream regulators of the cytokines IL-17, IL-10, IL-1**3**  Table S1. Upstream regulators of key cytokines that are expressed in poly I:C-primed Wharton’s jelly-derived mesenchymal stem cells (WJ-MSCs). (XLS 31 kb)

Genes (198): ADAM15, ADRB2, AIM2, APEX1, APP, ATF1, ATF3, B2M, BATF3, BCL10, BCL3, BDKRB1, BIRC3, BIRC5, BMP4, BTN3A1, BTN3A2, C1QTNF6, CABIN1, CASP1, CASP4, CASP6, CAST, CAV1, CBL, CCDC134, CCL2, CCL5, CCL7, CCL8, CCN2, CD200, CD274, CD47, CD7, CD82, CDK6, CDKN1A, CEACAM1, CEBPB, CFLAR, CHUK, CIITA, CLEC4D, CSF1, CTR9, CTSB, CTSS, CXCL10, CXCL16, CXCL9, CYCS, CYP27B1, DCN, DHX58, DICER1, DKK1, DUSP1, DUSP14, EBI3, EIF2AK2, ELF1, F2RL1, F3, FHL2, FLT3LG, FN1, FOS, FYN, GJA1, GRN, HDAC1, HDAC2, HIF1A, HLA-A, HLA-B, HLA-DPA1, HLA-DRB4, HLA-E, HLA-G, HLX, ICAM1, ID2, ID3, IDO1, IGFBP3, IKBKE, IL10RB, IL11, IL12A, IL12RB1, IL15, IL15RA, IL18BP, IL1A, IL1B, IL27RA, IL32, IL33, IL4I1, IL6, IL7, IL7R, IQGAP1, IRF1, IRF2, IRF3, IRF8, IRF9, ISG15, ITGAE, ITK, JAG1, JAK2, JUN, KITLG, KLF2, KLF4, LGALS3BP, LGALS9, LIPG, LRRC32, LYN, MAP2K3, MAP2K4, MAP3K8, MBP, MEF2D, METRNL, MR1, MUC1, MYB, MYD88, NDFIP2, NFKBIA, NLRC5, NLRP3, NOTCH2, NOTCH3, PABPC4, PDCD1LG2, PIM1, PLAT, PLD1, PPARD, PRDM1, PRKCA, PSMB10, PTGER1, PTGER2, PTPN11, PTPN2, PYCARD, RELA, RFTN1, RIPK2, RNF128, S1PR1, SCD, SDC1, SERPING1, SIRPA, SIRT1, SLC7A5, SMAD6, SOCS1, SOCS2, SOCS3, SOD1, SP3, STAT1, STAT2, STAT3, STAT6, STING1, TCIRG1, TGFB2, TGM2, TLR3, TNC, TNFAIP3, TNFAIP8, TNFRSF11B, TNFRSF6B, TNFSF10, TNFSF13B, TNIP1, TRAF3IP2, TRAF5, TSC22D3, UBD, ULBP2, UNC93B1, USP18, VCAN, WNT5A, ZC3H12A, ZFP36
Column: 13287_2019_1164_MOESM4_ESM.xls-Sheet1-Unnamed_1
Caption: genes were expressed in poly I:C- and IFN-γ-primed WJ-MSCs, respectively (Additional files 3 and **4**)  Table S2. Upstream regulators of key cytokines that are expressed in interferon-gamma (IFN-γ)-primed Wharton’s jelly-derived mesenchymal stem cells (WJ-MSCs). (XLS 49 kb)

Paper: PMC6387524
